Paper: PMC11832970
Source: Rummagene, which extracts columns of genes from supplementary tables. Genes are given as human symbols even where the study used another organism, and not in the table's order.

Column: 18_2025_5599_MOESM5_ESM.docx-0-Gene_name
Genes (23): S100A16 FNDC3B SERPINH1 PPIA H1-2 FLNA RBMS1 DUSP14 RALY IGF2BP3 RTN4 YWHAG HELZ2 PUM2 GTPBP10 TAGLN2 MRPL11 PRPF6 EIF2AK2 UBE2I SPATS2L ANXA2 TFRC

Column: 18_2025_5599_MOESM5_ESM.docx-1-Gene_name
Genes (27): COL6A3 ADAM17 ITGAV MRC2 JUN COL1A2 EPHA2 PIK3CB IGF1R DDR2 XIAP ASAP1 LMLN ITGB4 ADAM10 ARF6 YWHAE EGFR FLNA PDGFC PDLIM7 ITGA3 CD44 SPRY4 LPP PAK2 EZR
